Paper: PMC9112180
Source: Rummagene, which extracts columns of genes from supplementary tables. Genes are given as human symbols even where the study used another organism, and not in the table's order.

Column: 7545666.f3.docx-0-HALLMARK_PI3K_AKT_MTOR_SIGNALING
Caption: Supplementary Table 1: the gene list of 105 PAGs downloaded from the GSEA online website  Click here for additional data file
Genes (21): AKT1, CAMK4, AP2M1, CALR, CDKN1B, CDKN1A, AKT1S1, CDK1, ARF1, ATF1, CDK4, ARHGDIA, ADCY2, ACTR2, ARPC3, CFL1, ACTR3, ACACA, CAB39L, CAB39, CDK2

Column: 7545666.f3.docx-0-HALLMARK_PI3K_AKT_MTOR_SIGNALING_1
Caption: Supplementary Table 1: the gene list of 105 PAGs downloaded from the GSEA online website  Click here for additional data file
Genes (21): EGFR, GNGT1, FGF6, HRAS, DDIT3, GRB2, ECSIT, E2F1, DUSP3, CLTC, FGF22, GNA14, EIF4E, GSK3B, HSP90B1, CXCR4, CSNK2B, FGF17, GRK2, FASLG, DAPP1

Column: 7545666.f3.docx-0-HALLMARK_PI3K_AKT_MTOR_SIGNALING_2
Caption: Supplementary Table 1: the gene list of 105 PAGs downloaded from the GSEA online website  Click here for additional data file
Genes (21): NCK1, NOD1, LCK, ITPR2, IRAK4, MKNK1, MAPK8, IL2RG, MAPK9, MAP2K3, NFKBIB, IL4, MAPKAP1, NGF, MAP3K7, PAK4, MYD88, MAPK1, MKNK2, MAP2K6, MAPK10

Column: 7545666.f3.docx-0-HALLMARK_PI3K_AKT_MTOR_SIGNALING_3
Caption: Supplementary Table 1: the gene list of 105 PAGs downloaded from the GSEA online website  Click here for additional data file
Genes (21): RAC1, PTEN, PITX2, PIKFYVE, PLCB1, PDK1, PFN1, RIPK1, RAF1, PRKAA2, PIK3R3, PLA2G12A, RALB, PIN1, PLCG1, PRKAG1, PTPN11, PRKCB, PRKAR2A, PPP1CA, PPP2R1B

Column: 7545666.f3.docx-0-HALLMARK_PI3K_AKT_MTOR_SIGNALING_4
Caption: Supplementary Table 1: the gene list of 105 PAGs downloaded from the GSEA online website  Click here for additional data file
Genes (21): THEM4, TBK1, RPTOR, SLC2A1, RPS6KA3, RPS6KA1, TIAM1, STAT2, SLA, TNFRSF1A, TRIB3, SMAD2, RIT1, UBE2D3, SFN, TRAF2, SQSTM1, UBE2N, YWHAB, TSC2, VAV3
